Source: Rummagene, which extracts columns of genes from supplementary tables. Genes are given as human symbols even where the study used another organism, and not in the table's order.

Genes (1661): AAK1 AASDHPPT ABCC12 ABHD10 ABI1 ABI2 ABL1 ABLIM1 ABR ABRAXAS2 ACADVL ACAT2 ACOT7 ACP1 ACRV1 ACTN2 ACTR10 ACTR1A ACTR3B ADAM11 ADAM12 ADAM17 ADAM22 ADAM23 ADAMTS7 ADAMTS8 ADARB1 ADCK2 ADCY1 ADCY8 ADCYAP1R1 ADD2 ADD3 ADIPOR2 ADPRM ADRA2A ADSL AFF1 AGGF1 AHCYL1 AHNAK AIDA AK7 AKAP1 AKAP12 AKIRIN1 AKIRIN2 AKT3 AKTIP ALDH6A1 AMBN ANKDD1A ANKFY1 ANKRD13A ANKRD13C ANKRD35 ANKRD40 ANKS6 ANP32B ANXA4 AP1G2 AP4S1 AP5M1 APEH APH1A API5 APLP2 APOOL AQP11 AQP9 ARF3 ARF4 ARFGEF1 ARFGEF3 ARG2 ARHGAP20 ARHGAP23 ARHGAP32 ARHGAP5 ARHGEF10 ARHGEF6 ARHGEF7 ARHGEF9 ARID1B ARID2 ARIH1 ARL1 ARL4C ARL5A ARL6 ARL8B ARMC10 ARMCX1 ARMCX4 ARMH3 ARPC5 ARPP19 ARPP21 ARRDC2 ASAH2B ASAP1 ASCC2 ASCL1 ASPHD2 ATAD2 ATE1 ATF7IP ATG5 ATL1 ATL2 ATL3 ATP11B ATP2B1 ATP2B2 ATP5MC3 ATP5PB ATP6AP2 ATP6V0C ATP6V0D1 ATP6V1B2 ATP6V1C1 ATP6V1D ATP6V1G2 ATRNL1 ATXN10 AZIN1 AZIN2 B3GALNT1 B3GALT6 B3GAT2 B3GNT2 B4GALT6 BAZ1A BAZ2B BBS7 BBX BCAP29 BCAS1 BCAS2 BCL2 BCL2L13 BECN1 BEST1 BEX2 BID BIN1 BLOC1S6 BLTP3B BMP7 BMPR2 BNIP3 BOK BPTF BRAP BRD4 BRINP3 BRK1 BRMS1L BRWD1 BTBD10 BTBD8 BTF3L4 BZW1 BZW2 C10orf88 C11orf87 C17orf100 C18orf21 C1D C1QBP C1QTNF4 C1orf198 C1orf52 C5orf22 C8orf88 CA10 CA4 CAB39 CACHD1 CACNA2D1 CACNB1 CACNB2 CACNB4 CACNG3 CACYBP CADM1 CADM2 CADPS CALB1 CALCOCO2 CALU CAMK1 CAMK4 CAMKK2 CAMKV CAMSAP1 CAMSAP2 CAND1 CANX CAP2 CAPN13 CAPN2 CAPN3 CAPRIN1 CAPZA2 CASC3 CASK CAST CASTOR2 CBFB CBL CBLN4 CBX3 CCAR1 CCDC121 CCDC136 CCDC149 CCDC178 CCDC34 CCDC59 CCDC69 CCDC88A CCK CCNA1 CCNB1 CCNDBP1 CCNG2 CCNT2 CCNY CCSAP CCT2 CD200 CD59 CD99 CDADC1 CDC123 CDC14B CDC37L1 CDC40 CDC42 CDC42BPA CDC42EP3 CDC42EP4 CDC50A CDC5L CDH13 CDH19 CDH8 CDIP1 CDK13 CDK14 CDK17 CDK18 CDK5R1 CDKL5 CDKN1C CDR2L CELF1 CELF2 CENPB CEP15 CEP20 CEP72 CEP78 CERCAM CERS5 CFI CGGBP1 CGNL1 CHD2 CHD4 CHD8 CHGB CHIC1 CHL1 CHMP1B CHMP2B CHMP5 CHST2 CIAPIN1 CIBAR1 CIDEA CISD1 CISD2 CITED2 CLASP1 CLASP2 CLCN4 CLDN4 CLEC4F CLIC4 CLINT1 CLIP2 CLMN CLVS1 CMAS CNKSR2 CNOT4 CNOT7 CNOT8 CNOT9 CNP CNR1 CNST CNTN1 CNTN2 CNTNAP2 COA1 COL16A1 COL1A1 COMMD10 COPS4 COPS8 CORT COTL1 COX5A COXFA4 CP CPNE3 CPNE6 CPT1A CREG2 CRH CRTAP CRTC3 CRYAB CRYL1 CRYM CRYZL1 CSDE1 CSF2RA CSNK1G3 CSNK2A1 CSPG4 CSRNP3 CTBP2 CTPS2 CTXN3 CUL4B CX3CL1 CXADR CYB5B CYP1A1 CYP46A1 CYRIA CYTH2 DAAM2 DALRD3 DAPK3 DCAF6 DCAKD DCK DCLK1 DCTN3 DCTN5 DCUN1D5 DDAH1 DDAH2 DDIT4 DDR2 DDRGK1 DDX31 DDX3X DEGS1 DENND5A DENR DERL1 DGKB DHRS7B DHX36 DIP2B DIS3 DISC1 DLAT DLC1 DLD DLG1 DLG3 DLGAP1 DLL1 DMXL2 DNAJA1 DNAJA2 DNAJA4 DNAJB2 DNAJB9 DNAJC12 DNAJC18 DNAJC19 DNAJC4 DNM1L DNM2 DNTTIP1 DOCK5 DOK5 DOK6 DOP1B DPM1 DPP10 DPP8 DPP9 DR1 DRC11 DRP2 DSTN DTNA DUSP12 DUSP14 DUSP16 DUSP3 DYNC1LI1 DYNC1LI2 EAPP EDEM3 EEF1D EEF2K EFCAB14 EFHD1 EFNB3 EGR2 EGR3 EID1 EID2 EIF2B3 EIF4E EIF4E3 EIF5 ELAPOR2 ELF1 ELMOD1 ELOC ELOVL4 ELOVL7 ELP5 EMC3 EMC4 EMILIN1 EML1 EMX2 ENAH ENPP5 ENSA ENTPD3 ENY2 EOLA1 EOLA2 EP400 EPB41L1 EPB41L3 EPHA4 EPHA5 EPHB3 EPHX4 EPS15 ERBIN ERG28 ERICH3 ERLEC1 ERN1 ERO1A ETNK1 EXOC6 FAH FAHD1 FAM107A FAM107B FAM114A2 FAM131A FAM163A FAM193A FAM20B FAM3C FAM53B FARP1 FARP2 FASTKD2 FAXC FBXL2 FBXO11 FBXO25 FBXO9 FBXW11 FBXW2 FCHSD2 FDPS FEM1B FEN1 FERMT2 FERRY3 FGF1 FGF12 FGF14 FGFR1OP2 FH FHL2 FKBP5 FLNA FLOT1 FMNL2 FMNL3 FMR1 FNBP1 FNDC9 FOXA2 FOXO1 FREM3 FRMPD4 FRRS1L FRY FRYL FYN FYTTD1 FZD7 G3BP2 GAB1 GAB2 GABARAPL1 GABRA1 GABRA4 GABRA5 GABRB3 GABRG2 GAD1 GALC GALNT15 GALNT16 GALR3 GAS7 GDAP1 GDE1 GEM GEMIN2 GEMIN4 GFAP GFM2 GFPT1 GGCT GGH GHITM GINM1 GIT2 GLG1 GLIS3 GLOD4 GLRB GLRX3 GLS GLT8D2 GLUD1 GMPR GNA12 GNA13 GNAI1 GNAI3 GNAL GNAQ GNB5 GNG3 GNG7 GNL1 GOLGA7 GOLGB1 GOLT1B GOPC GOSR1 GOSR2 GOT1 GPATCH8 GPBP1L1 GPD1 GPHN GPR137C GPR15 GPR26 GPRC5B GPSM2 GRIA1 GRIA2 GRIA4 GRIN2A GRIN3A GRM2 GRM6 GRM7 GRPEL2 GRSF1 GSN GTF2H1 GTF2H5 GTPBP8 GUCA1A GUCY1B1 GULP1 GUSB GYG1 H2AZ1 H3-3B H3C6 HBP1 HCN1 HDAC9 HEBP2 HELZ HENMT1 HEPACAM HES6 HHATL HHIP HIC1 HIF1A HIKESHI HINT1 HIP1R HIPK2 HLF HMBOX1 HMG20B HMGCR HMGN3 HMGN4 HMOX2 HNRNPA0 HNRNPDL HNRNPF HNRNPK HOMER1 HOPX HOXC11 HPCAL4 HRH3 HS6ST3 HSD11B1L HSD17B4 HSF2 HSPA13 HSPA2 HSPA8 HSPB1 HTR5A HTRA1 HTRA2 HYAL2 HYCC2 HYOU1 IDH3A IFNA17 IFT20 IGDCC4 IGF1 IKZF2 IL17D IL20RA INPP4A INSR IPO5 IQGAP1 IRAG1 IREB2 IRS2 ISCA1 ITFG1 ITGB1 ITGB4 ITPK1 ITPKA ITPKB ITPRID2 ITSN2 JADE1 JAZF1 JDP2 JMJD6 JPH1 JPT1 KALRN KANK1 KANSL1 KAT6A KCNAB1 KCND2 KCNF1 KCNG1 KCNG3 KCNIP4 KCNJ3 KCNJ9 KCNK1 KCNK3 KCNMB2 KCNN3 KCNQ3 KCNS2 KCNV1 KCTD16 KCTD18 KDM6B KDSR KHDC1 KIAA0930 KIAA1549L KIF2A KIF3A KIF3C KIF5B KIFAP3 KIFBP KLC1 KLHL12 KLHL21 KLHL7 KMT2A KMT2C KMT2D KMT2E KNDC1 KPLCE KPNA1 KPNA2 KRT222 KRT5 KRTAP5-8 KTN1 LAMP1 LAMP2 LAMTOR3 LANCL1 LAPTM4B LARGE1 LASP1NB LBR LCAT LCLAT1 LDLRAD4 LEPROTL1 LFNG LGALSL LGMN LIFR LIG4 LITAF LLGL2 LMBR1 LMBRD2 LMNA LMO4 LNPK LPAR1 LPIN1 LPL LRP10 LRPPRC LRRC7 LRRC73 LRRC8A LRRFIP2 LRRTM1 LSAMP LSM11 LSM4 LTBP3 LUC7L3 LYPD8 LZTFL1 LZTS2 MAD2L1 MAD2L1BP MAGEH1 MAGI1 MAIP1 MAL2 MAN1A1 MAN1A2 MAOB MAP1LC3B MAP2 MAP2K1 MAP2K4 MAP3K20 MAP3K5 MAP4 MAP4K4 MAPK1 MAPK10 MAPK14 MAPK8 MAPK9 MAPRE1 MAPT MARCHF3 MARCKS MAT2A MAT2B MATR3 MBD1 MBLAC1 MBNL1 MBTPS2 MCAM MCHR2 MCL1 MCTS1 MDH1 MDH2 MED10 MED13 MED21 MED31 MED6 MEF2C MESD MET METRN METTL13 MEX3C MFSD6 MICAL3 MICALL2 MID1IP1 MINDY3 MKKS MKNK2 MLLT11 MLLT6 MMADHC MMD MMUT MN1 MOAP1 MOSMO MPC2 MPDU1 MPRIP MRO MRPL15 MRPL30 MRPL35 MRPL37 MRPL42 MRPL46 MRPL9 MRPS18C MRPS23 MRPS27 MRPS30 MSI2 MSRB2 MT1E MT1H MT1X MT2A MTMR10 MTMR2 MTMR7 MTO1 MTPAP MTRR MTUS1 MUCL1 MVB12B MXI1 MYBPC1 MYLK MYO10 MYO1B MYO1E MYO5B MYO6 MYOC MYOT MYT1L N4BP2L1 NAA16 NAA50 NAB1 NACC2 NAPG NAV2 NAV3 NBEA NBPF1 NCAM1 NCAM2 NCBP3 NCKAP1 NCOA1 NCOR2 NDC1 NDE1 NDFIP1 NDFIP2 NDN NDRG1 NDRG3 NDUFA5 NDUFAB1 NDUFAF4 NDUFAF5 NDUFAF6 NDUFC2 NDUFS4 NEBL NECAB1 NECAB3 NECAP1 NECAP2 NECTIN3 NEDD8 NEFL NEGR1 NEK1 NEK2 NEK9 NELFA NELL1 NELL2 NEO1 NETO1 NETO2 NEXMIF NF2 NFASC NFIA NFKB2 NFKBIA NGEF NHSL1 NID2 NIN NIPSNAP1 NKIRAS1 NLGN4X NLK NMNAT2 NMU NMUR2 NNT NOP53 NOTCH1 NPC1 NPC2 NPHP3 NPY5R NR2F1 NR3C1 NRBF2 NRCAM NREP NRN1 NRSN1 NRXN1 NRXN3 NSD2 NSDHL NSG1 NSG2 NSL1 NT5DC2 NTRK2 NTRK3 NUDCD1 NUDT21 NUDT3 NUPR1 NUS1 NWD2 NXF1 NXPH2 OAZ1 OAZ2 OCIAD1 OCRL OGDH OGFR OGG1 OLFM1 OLFM3 OLIG2 OR6A2 ORC4 OTUB1 OTUD7B OXCT1 OXR1 P2RX5 PABIR1 PACRGL PACS2 PACSIN2 PADI2 PAFAH1B1 PAIP2 PAIP2B PAK1 PAK2 PAK3 PALLD PALS1 PAN2 PANX1 PARG PARVA PATZ1 PBXIP1 PCBP4 PCDH8 PCMT1 PCNP PCNX2 PCYT1B PDCD4 PDCD6 PDE1A PDE2A PDE4DIP PDE8A PDE8B PDHB PDK1 PDLIM3 PDS5B PEG10 PENK PEX7 PGK1 PGM2L1 PGRMC1 PGRMC2 PHF1 PHF10 PHF14 PHF2 PHF20L1 PHGDH PHIP PHLPP1 PI4KA PIAS2 PID1 PIGA PIGC PIGX PIN1 PIP4K2A PIP5K1B PITPNA PITPNM2 PKN1 PLAAT3 PLCB1 PLCE1 PLCL2 PLD3 PLEC PLEK2 PLEKHA3 PLEKHB1 PLEKHH1 PLK2 PLLP PLOD1 PLOD2 PLOD3 PLPPR4 PLPPR5 PLXDC1 PLXDC2 PLXNB1 PLXNB2 PLXNC1 PNMA1 PNO1 PNOC POLE3 POLR2K POLR3C POLR3F POLR3K POMGNT2 PPA2 PPFIA2 PPFIBP2 PPID PPIL1 PPM1A PPM1E PPM1L PPP1R14C PPP1R16B PPP1R2 PPP1R21 PPP1R7 PPP2CA PPP2R5C PPP3CC PPP4R4 PREPL PREX1 PRICKLE1 PRKACB PRKAR1A PRKCB PRKCD PRKCI PRMT5 PRMT8 PRNP PRP4K PRPF18 PRPS1 PRPS2 PRR18 PRRC2A PRUNE1 PSMA2 PSMA3 PSMD10 PSMD7 PSMD8 PSMG1 PTBP1 PTCD2 PTGR1 PTHLH PTMA PTP4A1 PTP4A2 PTPN4 PTPRK PTPRN PTPRN2 PTPRO PTPRR PTTG1IP PURA PVR PWP1 PXN PYGB QDPR QKI QPRT QSER1 RAB11A RAB11FIP4 RAB18 RAB1A RAB27A RAB28 RAB2A RAB31 RAB39B RAB3C RAB3GAP2 RAB40C RAB5A RAB6A RAB6B RABEP1 RABIF RAD17 RAD51C RAD54L2 RAE1 RALB RALGDS RAN RANBP2 RANBP3 RANBP9 RAP1GDS1 RAPH1 RASA1 RASGRF2 RASGRP3 RASSF2 RASSF5 RBBP6 RBM17 RBMX2 RBPJ RCN2 RDX REEP5 REPS2 RFC3 RFK RFX5 RGS3 RGS4 RGS6 RGS7 RGS8 RHBDD2 RHBDL3 RHEB RHEBL1 RHOBTB3 RHOF RHOQ RIC3 RIMBP2 RIMS1 RIMS3 RIN3 RIT2 RLIG1 RMND1 RNF11 RNF13 RNF130 RNF14 RNF175 RNF19B RNF38 RNF7 RNGTT RO60 ROBO2 ROCK2 ROM1 RPA3 RPL14 RPL4 RPRD1A RPRD2 RPS6 RPS6KA2 RPS6KA3 RRP12 RRP36 RSL24D1 RTCA RTKN RTL9 RTN1 RTN4 RTN4IP1 RTTN RUFY1 RUSC1 RXFP1 RYR1 RYR2 SAE1 SAMD4A SAMHD1 SASH1 SAV1 SBF1 SCAF11 SCAMP1 SCAPER SCD SCG3 SCG5 SCN3B SCN8A SCOC SCPEP1 SCRIB SDHAF1 SDHB SDR16C5 SEC22B SEC23A SEC61G SELENOH SELENON SEMA3B SEMA4F SEMA6A SENP2 SEPTIN11 SEPTIN2 SEPTIN4 SEPTIN6 SERF2 SERINC3 SERPINB6 SERPINF1 SERPINI1 SERTM1 SF3B2 SFRP1 SFSWAP SGIP1 SGK1 SGPP1 SGTB SH3BP4 SH3GL3 SH3GLB2 SIAH2 SIK3 SKIC8 SKP1 SLC11A2 SLC17A7 SLC1A6 SLC22A5 SLC25A14 SLC25A27 SLC25A28 SLC25A37 SLC25A4 SLC25A40 SLC25A46 SLC29A1 SLC29A2 SLC2A13 SLC2A3 SLC30A3 SLC30A9 SLC32A1 SLC38A12 SLC39A9 SLC44A1 SLC49A3 SLC4A11 SLC4A8 SLC60A1 SLC6A15 SLC6A8 SLC71A1 SLC7A8 SLC9A7 SLC9B2 SLCO3A1 SLCO4A1 SLF2 SLITRK5 SMAD5 SMARCA2 SMARCA4 SMARCC1 SMARCC2 SMCR8 SMIM14 SMIM24 SMIM43 SMUG1 SMYD3 SNAP23 SNAP25 SNAPC3 SNAPC5 SNCA SNPH SNRPB SNX14 SNX2 SNX25 SNX3 SNX9 SORBS1 SORT1 SOX2 SOX8 SP1 SPA17 SPATA2L SPATS2 SPEN SPG11 SPIN1 SPIN3 SPOCK2 SPON2 SPRING1 SPRR3 SPTBN1 SPTLC3 SQLE SRD5A1 SRP72 SRPK1 SRPK2 SRRD SRSF2 SSBP2 SSBP4 SSPN SSTR1 SSTR2 SSX2IP ST3GAL3 ST3GAL4 STAG2 STAM STAMBPL1 STAT5B STAU2 STK3 STK35 STK38 STMN1 STMN2 STOM STON2 STRAP STS STX1A STX3 STX6 STXBP5 STYK1 STYXL1 SUB1 SUCLA2 SUMO1 SUMO3 SUN2 SUPT20H SUSD1 SUSD4 SVOP SWAP70 SYN2 SYNE1 SYNE3 SYNJ1 SYNM SYT7 SZT2 TAC3 TACC1 TADA1 TAF11 TAFA1 TAFA2 TANC2 TARS3 TAS1R1 TASOR TASP1 TBC1D16 TBC1D7 TBC1D9 TBL1X TBR1 TBX2 TCAF1 TCEA1 TCEAL1 TCEAL7 TCF3 TCN1 TEAD1 TFCP2 TFEB TGFB3 THOC2 THRB TIMM10 TIMM17A TIMM23 TIMM8B TIPARP TIPRL TJAP1 TJP1 TJP2 TLN1 TM2D2 TM2D3 TM9SF2 TM9SF4 TMCC2 TMED2 TMED3 TMEM121B TMEM126A TMEM132D TMEM14A TMEM14B TMEM158 TMEM169 TMEM177 TMEM178B TMEM185A TMEM196 TMEM200C TMEM203 TMEM263 TMEM38B TMEM63A TNFRSF21 TNFRSF25 TNKS TNPO1 TNR TNRC6A TNS1 TNS2 TNS3 TOLLIP TOMM20 TOMM70 TOR1A TOR1AIP1 TPBGL TPD52 TPGS2 TPM3 TPP2 TPPP3 TPR TRA2A TRABD TRAM1 TRAPPC11 TRAPPC3 TRAPPC6B TRIM23 TRIM29 TRIM32 TRIM56 TRPC1 TRPS1 TRUB1 TSC22D4 TSPAN5 TSSK6 TTBK2 TTC33 TTF1 TTL TTPAL TTYH2 TUBGCP4 TULP3 TUSC3 TXNDC9 TXNL4A UBA5 UBE2B UBE2D2 UBE2D3 UBE2E3 UBE2K UBE2L3 UBE2N UBE2QL1 UBE2T UBE2V2 UBE3A UBQLN1 UBR3 UBXN4 UCHL5 UCN UEVLD UFM1 UGCG UHRF1 ULK2 UNC5B UNG UPP1 UQCC4 UQCC6 UQCRC2 UQCRFS1 USP12 USP15 USP32 USP40 USP42 USP46 USP47 USP54 VAMP3 VASH2 VCAN VDAC1 VEGFB VEZF1 VEZT VIP VIPAS39 VKORC1L1 VLDLR VPS29 VPS50 VSNL1 VSTM2A VSTM4 VTA1 VTI1B VWA8 VWF VXN WASF2 WASL WDFY2 WDR19 WDR6 WDR90 WDR97 WIPF3 WNK1 WNT6 WTAP WWC3 WWOX WWTR1 XTBD1 YAF2 YBX1 YIF1B YIPF5 YPEL5 YRDC YTHDF3 YWHAH YWHAZ ZBTB16 ZBTB20 ZBTB33 ZBTB7A ZC3H4 ZCCHC24 ZDHHC21 ZDHHC3 ZFAND1 ZFAND5 ZFP28 ZFP36L2 ZFYVE16 ZFYVE26 ZHX2 ZIC1 ZMAT2 ZMYM4 ZNF106 ZNF19 ZNF217 ZNF24 ZNF25 ZNF253 ZNF318 ZNF37A ZNF385B ZNF385D ZNF395 ZNF410 ZNF423 ZNF43 ZNF436 ZNF445 ZNF512 ZNF529 ZNF576 ZNF621 ZNF638 ZNF697 ZNF711 ZNF791 ZNRF1 ZSWIM8 ZYG11B
Column: aging-16-205609-s004.xlsx-Sheet1-Unnamed_1

Genes (652): AAK1 ABCA2 ABCC12 ABCD4 ABHD12 ABR ACOT7 ACP1 ACTR3B ADAM17 ADCY2 ADD3 ADO ADRA2A AFF1 AHCYL1 AHNAK AKAP1 AKAP17A AKAP5 AKIRIN2 ANKDD1A ANKH ANO3 ANXA4 AP1G2 AP2M1 AP4S1 APEH API5 APOBEC3C APTX ARF1 ARFGEF1 ARFGEF3 ARFRP1 ARG2 ARHGAP20 ARHGAP23 ARHGDIG ARHGEF7 ARHGEF9 ARIH1 ARL1 ARL6 ARL8B ARPC5 ARPP19 ARPP21 ASPHD2 ATG101 ATG5 ATP2B2 ATP6V0B ATP6V0D1 ATP6V1C1 ATXN10 AZIN1 B3GALNT1 B3GNT2 B4GALT3 BAIAP2 BAZ2B BBX BEST1 BID BLOC1S6 BMAL1 BRINP3 BRMS1L BTF3L4 C11orf87 C1QTNF4 C1orf52 C2CD2 CA10 CA4 CACNB2 CACNB3 CACNG3 CACYBP CALB1 CALCOCO2 CAMK2D CAMK2N1 CAMK4 CAMKK2 CAMSAP1 CAND1 CANX CAP2 CAPRIN1 CAPZA2 CASK CAST CBLN4 CCDC34 CCDC6 CCK CCNA1 CCNY CCT2 CCT4 CD200 CD99L2 CDC37L1 CDC42BPA CDH12 CDIP1 CDK17 CDK5 CDK5R1 CELF4 CELF6 CENATAC CERCAM CHRM3 CHST2 CIAPIN1 CISD2 CLASP2 CLCN4 CLK1 CLVS1 CNKSR2 CNOT9 CNR1 COL26A1 COL6A1 COPS2 COPS8 CORT COTL1 COX5A CRH CRTC3 CRYL1 CSDE1 CSNK2A1 CUL4B CX3CL1 CXADR CYP46A1 CYRIA CYRIB DAPK3 DCAF6 DCUN1D5 DDIT4 DDOST DDRGK1 DENND4C DENR DERL1 DGKB DHPS DLAT DLG3 DMTF1 DNAJA1 DNAJA2 DNAJA4 DNAJB5 DNAJC12 DNAJC5 DOCK5 DOK4 DOK5 DOK6 DPP10 DPY19L2 DRD1 DST DUSP14 DUSP3 DYNC1LI1 ECE1 ECHDC2 EEF2K EFS EGR3 EIF4E EIF4E2 EIF4E3 EIF5 ELMOD2 ELOC ELOVL4 ELP3 ELP5 ENC1 ENSA EPB41L1 ERBIN ERG28 ERICH3 EXOC6 FAHD1 FAM107A FAM131A FAM20B FARSA FBXO28 FERRY3 FKBP5 FLCN FNBP1 FREM3 FRY FRYL FSTL5 FYTTD1 G3BP2 GABRA5 GABRB3 GAD1 GALC GALNT1 GALNT15 GALNT16 GAN GDE1 GFAP GFM2 GGCT GHITM GLCE GLS GMPR GNAI1 GNAL GNB5 GNG3 GOLGA8N GOLGB1 GOSR2 GPATCH8 GPHN GPR26 GRIA1 GRIK1 GRIN2A GRM2 GRSF1 GSN GUCY1B1 GULP1 H2AZ1 HBP1 HIF1A HIKESHI HIP1R HMGCR HMOX2 HNRNPA0 HOMER1 HOPX HPCAL1 HPCAL4 HS6ST3 HSD11B1L HSD17B4 HSP90AB1 HSPA13 HSPA4 HSPA8 IER5 IGF1 ILF2 INPP4A INPP5A ISCA1 ITFG1 ITGB4 ITPK1 ITPKA ITPKB ITPRID2 ITSN2 JAZF1 JPT1 KCND2 KCNF1 KCNJ3 KCNJ9 KCNK1 KCNK3 KCNV1 KCTD16 KHNYN KIAA0930 KIAA1549 KIAA1549L KIF13B KIF2A KIF3C KLHL12 KLHL22 KMT2A KMT2D KPNA1 LAMTOR3 LANCL2 LAPTM4B LARGE1 LASP1NB LDLRAD4 LENG8 LGI4 LMBR1 LNX1 LPIN1 LPL LPP LRRC59 LRRC73 LRRC8A LRRC8B LRRFIP2 LRRTM4 LSM4 LUC7L3 LZTFL1 MAGI1 MAIP1 MAL2 MAML1 MAN1A1 MAOB MAP1B MAP2K4 MAPK1 MAPRE2 MBD1 MCAT MCTS1 MDH2 MED6 MGAT4B MINDY3 MLLT6 MLX MMADHC MMD MN1 MPC2 MRPL35 MRPL44 MRPS11 MRPS23 MTMR2 MXI1 MYO1B MYT1L NAA16 NAV3 NBPF1 NCAM1 NCAM2 NCBP2AS2 NDFIP2 NDRG3 NDUFA10 NDUFS2 NEBL NECTIN3 NEDD4L NEGR1 NEK9 NEO1 NETO2 NFASC NFS1 NGEF NIN NLGN4X NLK NME7 NMU NOL4 NOP53 NPIPA1 NRBF2 NREP NSG2 NSMAF NUCKS1 NUDT3 NUS1 NWD2 NXPH2 OAZ1 OAZ2 OFD1 OLFM1 OLFM3 ORC4 OSBPL9 OTUB1 P2RX5 PACSIN2 PAK1 PAK2 PAK5 PANX1 PCDH7 PCMT1 PCP4L1 PDIA6 PENK PGM2L1 PHACTR4 PHF10 PHF11 PHF2 PHIP PHLDB1 PI4KA PID1 PIN1 PINK1 PIP4K2A PIP4K2C PIP5K1B PITPNA PITPNM2 PJA1 PKD2 PLCB1 PLCB4 PLCL2 PLEC PLEKHA3 PLEKHH1 PLK2 PLPPR4 PLPPR5 PLXNB2 PNMA1 PNOC POLR3K PPFIA2 PPID PPIL1 PPP1R14C PPP1R7 PPP2CA PPP2R2C PPP2R5C PPP2R5D PPP2R5E PPP3CB PPP4R4 PPP5C PRDX5 PRKAR1A PRKCB PRKCD PRKN PRMT5 PRPF39 PRPS1 PSMC3 PSMD7 PSMD8 PTGR3 PTHLH PTPN4 PTPRK PTPRO PTPRR PYGB RAB11FIP4 RAB1A RAB3C RAB40C RAB6A RAB6B RABEP1 RAD51D RAN RANBP3 RANGAP1 RAP1GDS1 RAPH1 RASAL1 RASEF RASGRF2 RASL10A RASSF4 REEP5 RFK RGS4 RGS7 RGS8 RHBDD2 RHBDL3 RHOBTB3 RHOF RHOQ RHOU RIMBP2 RO60 RPRD1A RPRD2 RSL24D1 RSPH9 RTCA RTN4 SAE1 SARS1 SCN3B SCPEP1 SEC61G SELENOT SEMA4F SEPTIN11 SERINC3 SERTM1 SET SFPQ SFSWAP SGK1 SH3GLB2 SHISA9 SLC16A14 SLC25A11 SLC25A14 SLC25A28 SLC2A13 SLC2A3 SLC30A9 SLC32A1 SLC38A12 SLC60A1 SLC6A8 SLC71A1 SLITRK1 SLITRK5 SMYD3 SNAPC3 SNRNP70 SNX25 SNX3 SORT1 SPATS2 SPATS2L SPOCK2 SRD5A1 SREBF1 SRPK2 SRSF11 SSBP2 SSTR1 ST3GAL3 STAG2 STS STUM STX3 STYK1 SUB1 SUMO1 SUMO3 SUN2 SURF4 SUSD4 SVOP SYN2 SYNE1 SYTL2 TACC2 TADA1 TAF11 TAF1D TAFA1 TBC1D8 TBCD TFCP2 THOC2 THSD7A THY1 TIMM17A TIPE1 TJAP1 TM2D2 TM9SF2 TMCC2 TMED3 TMEM121B TMEM126A TMEM132D TMEM185A TMEM196 TMEM203 TMEM263 TNFAIP1 TNRC6A TNS1 TNS2 TOLLIP TPGS2 TPM1 TPM3 TSPAN17 TTBK2 TTL TUSC2 TUSC3 TXNL4A TYRO3 UBE2D2 UBE2W UBQLN1 UCK2 UFM1 ULK2 UPP1 UQCRFS1 USP12 USP54 VAMP3 VDAC1 VIP VKORC1L1 VLDLR VPS13C VPS26B VPS35 VPS36 VSTM2A VTA1 VWF VXN WASF2 WDR19 WIPF3 WSB1 WTAP XTBD1 YIPF5 YRDC YWHAZ ZBTB16 ZBTB20 ZMAT2 ZNF106 ZNF385D ZNF436 ZNF804A ZNF830 ZNRF1 ZYG11B
Column: aging-16-205609-s005.xlsx-Sheet1-Unnamed_1

Genes (59): ACTR3B ADRA2A AFF1 ANXA4 ARHGAP20 ARPP21 ASPHD2 C1orf52 CA10 CA4 CALB1 CALCOCO2 CAST CENPS-CORT CRH CSDE1 CX3CL1 CYP46A1 DUSP14 ERBIN FAM131A FKBP5 GALNT15 GFAP ITPKA ITPKB MAN1A1 MAOB NCAM1 NECTIN3 NETO2 NMU NREP NSG2 NWD2 OLFM1 PAK2 PENK PITPNM2 PLPPR4 POLR3K PTPRK PTPRR RAB11FIP4 RGS8 RHOBTB3 RIMBP2 SCN3B SNX25 SSTR1 TAFA1 TMCC2 TMEM132D TMEM196 TTL USP12 VIP VXN ZNRF1
Column: aging-16-205609-s006.xlsx-Sheet1-Unnamed_1

Genes (2113): A1CF A4GALT AARS2 AASDHPPT ABCB11 ABCB4 ABCB9 ABCC10 ABCC11 ABHD11 ABHD16A ABHD16B ABHD4 ABLIM2 ABRAXAS2 ACADSB ACAN ACAP1 ACOT4 ACP3 ACRV1 ACSL6 ACTA2 ACVR2A ACY1 ADA ADAD1 ADAM12 ADAM21 ADAM23 ADAM33 ADAMTS15 ADAMTS9 ADAMTSL2 ADAP1 ADARB1 ADCY8 ADD2 ADGRG5 ADPRH ADPRHL1 ADRB1 AEBP2 AGFG1 AGGF1 AIP AK8 AKAP13 AKIRIN1 AKNA AKR1B10 AKR1C3 AKR1E2 AKT3 ALB ALDH3A1 ALG13 ALKBH1 ALKBH7 ALMS1 ALYREF AMBN AMBRA1 AMZ2 ANAPC1 ANKH ANKRD11 ANKRD13B ANKRD17 ANKRD24 ANKRD37 ANKRD40 ANKRD9 ANOS1 ANP32B ANPEP ANTXR1 ANXA2 AOX1 AP1S2 AP1S3 AP5M1 APAF1 APBB2 APH1A APLN APLP2 APOBR APOL4 APOM AQP2 ARAP3 ARHGAP22 ARHGAP24 ARHGAP27 ARHGAP32 ARHGAP6 ARHGDIB ARHGEF10L ARHGEF12 ARHGEF39 ARHGEF40 ARHGEF5 ARHGEF7 ARHGEF9 ARID1B ARID5A ARIH1 ARL10 ARL4C ARL5C ARMC10 ARMC6 ARMCX4 ARMH3 ARRDC4 ART1 ASAH2B ASMTL ASPH ASTN1 ASXL3 ATF5 ATF7IP2 ATG13 ATL2 ATOSA ATP10A ATP11A ATP1A1 ATP1B3 ATP2B1 ATP2B3 ATP2C1 ATP5F1E ATP6V0D2 ATP6V1B2 ATP6V1C1 ATP6V1D ATP8B4 ATRN ATRNL1 AXDND1 AZGP1 B3GAT2 B4GALNT4 BAD BAG4 BAHCC1 BAIAP2 BAIAP2L2 BANF1 BARX1 BAZ1A BBOF1 BCAP29 BCHE BCL10 BCL11A BCL11B BCL2L10 BCL2L11 BCL2L15 BCORL1 BEST1 BEST3 BHLHE41 BHMT BICDL1 BIN1 BIRC5 BLCAP BMAL1 BMP2 BMP7 BMP8A BMP8B BNIP3 BNIP3L BORA BPIFA1 BRAF BRD4 BRWD1 BSDC1 BST2 BTBD17 BTBD2 BTBD8 BTBD9 BTN1A1 BTN2A2 BTNL9 C10orf88 C10orf90 C11orf87 C19orf25 C1orf115 C1orf21 C20orf203 C22orf42 C2CD2L C2orf81 C4BPA C4orf36 C5orf63 C7 C9orf43 CABLES1 CABP4 CABP7 CACFD1 CACNA1E CACNB4 CACNG4 CACUL1 CADM2 CADM4 CALCA CALCOCO2 CALD1 CALHM1 CALML5 CALN1 CAMK1D CAMK1G CAMK2G CAMTA1 CAP1 CAPN10 CAPN13 CAPNS2 CAPS CARD14 CARD9 CARM1 CARMIL1 CASC3 CASP1 CASP2 CATSPERH CAV2 CBL CBR1 CC2D2B CCDC102A CCDC142 CCDC157 CCDC160 CCDC170 CCDC177 CCDC178 CCDC183 CCDC22 CCDC33 CCDC61 CCDC71L CCDC74B CCL1 CCL23 CCM2L CCNB2 CCR1 CCT4 CD2 CD207 CD22 CD37 CD3E CD40 CD79A CD80 CD82 CD84 CD99 CD99L2 CDC14A CDC27 CDC40 CDC42EP3 CDC42EP4 CDC42SE1 CDC50B CDC5L CDCA4 CDCA8 CDH13 CDH19 CDH22 CDH4 CDIP1 CDK1 CDK15 CDK2AP2 CDK6 CDKL3 CDKL5 CDKN1A CDKN1C CDKN2A CDKN2B CDON CDS1 CDYL2 CEACAM5 CEBPD CEBPZ CELA2B CELF2 CEMIP CENPB CENPU CEP112 CEP41 CEP78 CEPT1 CFAP221 CFAP410 CFAP46 CFAP54 CFAP65 CFB CFC1B CFL1 CFLAR CGN CGNL1 CHAT CHD6 CHEK1 CHIC1 CHL1 CHLSN CHMP4C CHN1 CHRM3 CHRNA10 CHRNE CHST11 CHST6 CIAO2B CIMAP1B CIMIP2A CINP CIRBP CITED2 CKAP4 CKLF CLC CLCA2 CLDN16 CLDN4 CLDN6 CLEC11A CLEC5A CLEC7A CLIC5 CLIP2 CLMN CLN6 CLN8 CLP1 CLRN1 CLTB CMTM3 CNDP2 CNIH4 CNOT3 CNPY3 CNTN1 COA3 COA4 COBL COG1 COL1A1 COL20A1 COL4A3 COL4A4 COL6A1 COL6A2 COL9A2 COMMD10 COPA COPS8 COPZ2 COQ10A COX18 COX5B CPA4 CPB1 CPM CPNE2 CPXM2 CREG2 CREM CRIM1 CRISP1 CRK CRX CRYAB CRYBG2 CSF1 CSF2RA CSK CSNK1G2 CSPG4 CSPP1 CSRNP2 CST8 CTDSPL CTXND1 CUL5 CWC27 CWF19L1 CXCL13 CXCL3 CXCL5 CXCR1 CYB5B CYFIP2 CYLC2 CYP1A1 CYP2B6 CYP2C19 CYP2C9 CYP2U1 CYP3A5 CYP3A7 CYP4A11 CYP4B1 CYP4V2 CYRIA CYSLTR1 CYSLTR2 CYTL1 DAPK3 DAZAP1 DAZAP2 DCAF5 DCAF8L2 DCHS1 DCLK1 DCLK2 DCP1A DCUN1D1 DCUN1D3 DDAH1 DDAH2 DDC DDI2 DDX23 DDX28 DDX31 DDX39A DDX3X DDX3Y DDX46 DDX49 DDX50 DDX60L DEAF1 DEF6 DEFB119 DENND2A DENND5A DENND5B DEPDC1 DERL2 DFFA DGCR8 DGLUCY DGUOK DHCR7 DHRS13 DHX37 DIRAS2 DKKL1 DLG3 DLGAP1 DLK2 DLX2 DMAC2 DMD DMPK DNAAF3 DNAH10 DNAH14 DNAH2 DNAH3 DNAH6 DNAJC27 DNASE1L2 DNPH1 DOCK1 DOCK6 DOCK9 DOHH DOK3 DPF3 DPH6 DPP9 DPT DPYSL3 DRP2 DSCAM DSG2 DTWD2 DUS3L DUS4L DVL1 DVL3 DXO DYNC1LI2 DYRK1A DYRK3 DZANK1 E2F4 E4F1 EBI3 EDC4 EDDM3A EEF1D EEF1E1 EFCAB13 EFNA4 EFNA5 EFR3B EGF EHBP1L1 EHMT1 EID1 EID3 EIF1AY EIF2S3 EIF3G EIF4E EIF4E2 ELAPOR1 ELAPOR2 ELAVL2 ELF1 ELF2 ELF5 ELMO2 ELMOD1 ELP1 ELP2 EMC1 EMILIN1 EMP1 ENAM ENKUR ENPP5 ENPP7 ENTPD1 ENTPD7 ENTR1 EOMES EP400 EPB41 EPB41L2 EPB41L4B EPC2 EPG5 EPHA4 EPO EPOR EPPIN EPS15 EPS15L1 EPS8L1 ERC1 ERCC4 ERCC8 ERLEC1 ERP44 ESR1 ETFBKMT ETV6 EVI5L EXOC3L4 EXOSC10 EYA3 EZH1 EZR F10 F2 F2R F5 FAAP20 FABP1 FABP5 FABP7 FAH FAM110D FAM120C FAM133A FAM170A FAM181B FAM186B FAM209B FAM20C FAM217B FAM229A FAM3C FAM53A FAM78B FARP2 FARSB FASTKD1 FAU FBLL1 FBLN1 FBN2 FBRSL1 FBXL15 FBXO11 FBXO2 FBXO25 FBXO33 FBXO34 FBXO42 FBXW2 FBXW4 FCAMR FCMR FCRL2 FCRL3 FCRL5 FDXR FERMT3 FGA FGF1 FGF12 FGF14 FGF18 FGF3 FHAD1 FHIP1A FHL2 FIP1L1 FKBP15 FLCN FLI1 FLII FLOT1 FLRT3 FLT3LG FMN1 FMO5 FNDC9 FNIP1 FOXA2 FOXA3 FOXK1 FOXK2 FOXN4 FOXP1 FOXP2 FPR2 FRMD4A FRMD5 FRMPD4 FRRS1L FSCN2 FSCN3 FSTL4 FTH1 FXN FYB1 FZD4 G3BP2 G6PC2 GAB2 GABRA1 GABRA4 GABRB2 GAL3ST1 GALNT10 GALNT14 GALNT6 GALR2 GALR3 GAMT GAPVD1 GARIN4 GARIN5B GARIN6 GARNL3 GAS2L1 GATA3 GATA6 GBP4 GCH1 GCLC GCNT1 GEMIN2 GEMIN4 GFI1B GGA2 GGN GGT1 GJC2 GK3 GKAP1 GKN2 GLRA2 GLS GLT1D1 GLT8D2 GLTPD2 GMCL1 GNA12 GNA14 GNB4 GNG2 GNG7 GNPTAB GNRHR GOLGA7 GPR137 GPR15 GPR15LG GPR161 GPR4 GPR45 GPR52 GPRC5A GPT GPX8 GRAMD1A GRIA2 GRIA4 GRIN2A GRK2 GRK5 GRM6 GRPEL2 GRSF1 GSG1L GSK3B GSTM4 GTF2F1 GTF3A GTPBP1 GTPBP6 GTSF1L GUCA1C GUCD1 GUCY1B1 GULP1 GYG2 H1-2 H2BC3 H3C12 H3C6 H4C9 HAAO HACD1 HAP1 HAUS5 HAUS7 HAUS8 HDAC11 HDAC2 HDAC3 HEATR1 HECTD4 HECW1 HELQ HES6 HEXIM1 HGF HGFAC HGSNAT HHEX HHIPL2 HHLA2 HIC1 HIC2 HIPK2 HLA-DOB HLF HLX HMG20B HMGA2 HMGXB4 HNF1A HNRNPC HNRNPF HNRNPK HNRNPM HOMER3 HOPX HORMAD2 HOXA5 HOXB7 HOXB8 HOXC10 HOXC11 HOXC12 HOXC6 HRG HSF1 HSPA1L HSPB7 HTATIP2 HTR2A HTRA4 ICA1 IDE IER5L IFI35 IFNA14 IFNA17 IFNA21 IFNA5 IFNW1 IFT140 IFT20 IFT22 IFT43 IFT88 IGHMBP2 IGLL1 IKBIP IKZF1 IL17RA IL17RE IL1RAP IL1RAPL2 IL2RB IL33R IL36G IL4I1 IL5 IL6R IL6ST INA INHBC INO80B INO80C INPPL1 INSYN2A INTS11 INTS14 IQCB1 IQCE IQCF1 IQCF6 IQGAP3 IRAK3 IRF5 IRF6 IRF7 IRGQ IRS1 IRX1 ISG20 ISY1 ITGA10 ITGA8 ITGAL ITGB8 ITGBL1 ITPA ITPR1 ITPR2 ITPRID2 IVNS1ABP IZUMO4 JADE3 JAG1 JAK3 JMJD6 JPH2 KANK2 KANSL1L KAT7 KATNB1 KCNA2 KCNB1 KCNC2 KCNE4 KCNIP4 KCNJ15 KCNJ5 KCNK9 KCNQ3 KCNQ5 KCTD16 KCTD18 KCTD6 KCTD7 KDELR3 KDM4A KDM5C KDM5D KHDC3L KHDRBS2 KIAA1217 KIAA1549L KIAA2013 KIF19 KIF20B KIF22 KIF24 KIF26A KIF3A KIF4A KIFC3 KIR2DL2 KIR2DL4 KIR2DS2 KIR2DS4 KIR2DS5 KIR3DL3 KIRREL1 KLF12 KLF16 KLF6 KLF8 KLHDC4 KLHL1 KLHL18 KLHL36 KLHL41 KLHL5 KLHL9 KLK2 KLK3 KLK4 KLRC3 KLRG2 KMT2B KMT5A KNL1 KPLCE KRABD3 KRAS KRT2 KRT5 KRT6B KRT72 KRT73 KRT78 KRTAP1-5 KRTAP13-1 KRTAP4-5 KRTAP5-8 KRTAP9-8 KYAT1 L3MBTL1 LAMA1 LAMA3 LAMA4 LARGE1 LAYN LCAT LCE1E LCP2 LCT LDB2 LDB3 LENG1 LEPR LFNG LGALS2 LGALS9 LHFPL3 LHX5 LIFR LILRA2 LILRB2 LILRB4 LIMK2 LINS1 LLGL2 LMAN2 LMNA LMO2 LMO4 LMTK2 LONRF2 LOXL2 LOXL4 LPAR1 LPAR5 LRATD1 LRP10 LRP3 LRRC27 LRRC41 LRRC43 LRRC56 LRRC74A LRRC8C LSM2 LSM7 LTBP4 LUZP1 LUZP4 LXN LY6K LY9 LYAR LYPD1 LYRM1 LZTS2 MACF1 MACROD1 MACROD2 MAD2L1BP MAGEA12 MAGEA3 MAGEE1 MAGIX MAGOHB MAL2 MAML3 MAP3K12 MAP3K13 MAP3K2 MAP4 MAP4K4 MAPK10 MAPK8IP2 MAPK8IP3 MAPKAP1 MAPKAPK2 MAPKBP1 MARCHF3 MARCHF6 MARCHF8 MARK1 MARK3 MARS2 MARVELD1 MASP1 MAT2B MATR3 MAZ MBD1 MBD2 MBD3 MBL2 MBLAC1 MBOAT7 MBP MBTPS2 MCM2 MCM7 MCM8 MCOLN2 MCTP1 MCTP2 MDH1B MDM2 MEAF6 MED12L MED16 MED26 MED28 MED30 MED7 MEDAG MEF2C MEF2D MEFV MEGF11 MEP1B METAP1 METAP2 METTL13 METTL6 MEX3C MEX3D MFSD6L MGAT2 MGST3 MIA3 MICALL2 MID2 MIDEAS MIER1 MIER2 MILR1 MITF MLANA MLLT10 MLYCD MMAB MMP24 MMUT MOB1A MOB3A MOB3B MOB3C MOBP MON1B MOSMO MOV10L1 MPLKIP MPV17L MPZL2 MR1 MRLN MROH2B MRPL38 MRPL41 MRPL43 MRPL52 MS4A1 MSI2 MSL1 MSMB MSMO1 MTARC1 MTCP1 MTHFD1L MTHFR MTIF3 MTMR14 MTRF1 MTURN MTUS1 MUCL1 MUCL3 MUS81 MVB12B MYCN MYDGF MYH14 MYH2 MYH9 MYL2 MYL4 MYLK MYLK3 MYO15B MYO1D MYO1E MYO5B MYO5C MYOC MYOT MYPN MYT1 MYT1L N4BP2L1 NAA30 NAA60 NAAA NABP1 NADSYN1 NANP NAP1L2 NAP1L3 NAP1L5 NAV1 NBPF6 NCALD NCAPH NCF4 NCKAP1 NCKIPSD NCOA3 NCR1 NDC1 NDE1 NDFIP1 NDFIP2 NDST1 NDUFA10 NEDD4L NEDD8 NEDD9 NEFL NEK5 NEMF NENF NEURL3 NEXMIF NFASC NFATC2IP NFKB2 NFKBIB NGEF NHLH2 NIBAN3 NID2 NKD1 NLGN3 NLGN4Y NLRP1 NLRP8 NMBR NME3 NMNAT2 NMUR2 NNMT NOAZFP NOL12 NOL6 NOP16 NOS1 NOS3 NOX1 NPAP1 NPAS1 NPAS2 NPAS4 NPBWR1 NPEPPS NPR3 NPTN NPY2R NQO1 NR1H2 NR2C2 NR2F2 NR2F6 NRP2 NRTN NRXN1 NSG1 NSUN3 NT5DC2 NT5DC4 NTN1 NTN3 NTPCR NTRK1 NTRK3 NUDT16 NUDT21 NUDT22 NUDT5 NUP210 NUP37 NUP50 NUP62CL NUP88 NUTM2B NXPH2 NXPH3 OCA2 OCIAD1 ODR4 OGDH OGFR OGG1 OPA1 OPCML OPLAH OPTN OR13C4 OR1A1 OR1J2 OR2B3 OR2H1 OR2H2 OR2S2 OR4D1 OR51B5 OR51B6 OR52D1 OR5L2 OR6A2 OR8D1 OSBP OSBPL10 OSBPL7 OSR2 OST4 OTUD7A OVOL1 OXCT2 OXR1 PABIR1 PABPC1 PABPC3 PACS2 PAFAH1B1 PAFAH1B2 PAIP2B PAK1 PAK2 PAPPA2 PAQR5 PAQR6 PARM1 PARN PARP9 PARVB PCARE PCCA PCDHB15 PCDHB8 PCDHGA11 PCED1B PCIF1 PCMT1 PCOLCE2 PCP2 PCSK5 PDCD4 PDE12 PDE4A PDE4D PDE8A PDGFD PDIA2 PDK1 PDK2 PDLIM3 PDLIM5 PDP1 PDP2 PDX1 PDZRN3 PEAK1 PEDS1 PEX1 PEX7 PFDN5 PFDN6 PFKFB2 PFKP PFN2 PGBD3 PGPEP1 PHAF1 PHAX PHB1 PHF19 PHF8 PHLDB1 PHLDB3 PHLPP2 PHRF1 PHTF1 PIAS2 PIAS4 PIEZO2 PIGA PIGR PIK3C3 PIK3CG PIM1 PIP4K2A PIP4K2B PIP5K1A PIRT PITX1 PIWIL1 PJA2 PKD1L2 PKN1 PKNOX1 PKNOX2 PKP4 PLA2G10 PLA2G12A PLA2G7 PLCB2 PLCE1 PLEK2 PLEKHA4 PLEKHA6 PLEKHG2 PLEKHH3 PLIN5 PLPBP PLPP4 PLXDC2 PLXND1 PMCH PML PMP22 PNLDC1 PNMA2 PNMA8A PNO1 POFUT2 POLD2 POLE4 POLH POLR2D POLR2L POLR3G POMK POSTN POU2F2 PPARD PPFIBP1 PPHLN1 PPIF PPM1N PPOX PPP1CB PPP1R14B PPP1R2 PPP2R1B PPP2R3C PPP3CA PPP3CC PPP6R2 PRAC2 PRAM1 PRCP PRDM14 PRDM15 PRDM16 PRDM4 PREPL PRICKLE1 PRKAG2 PRKAR1A PRKAR2A PRKCE PRKD2 PRKG2 PRLH PRMT2 PRMT9 PROC PROM2 PRR5L PRR9 PRRC2A PRRC2C PRRG4 PRSS22 PRTG PRUNE1 PSG6 PSG7 PSG9 PSMA7 PSMB10 PSMB2 PSMD12 PSMF1 PSORS1C2 PTAR1 PTBP1 PTGER1 PTGER2 PTGR3 PTGS1 PTK6 PTP4A2 PTPN12 PTPN2 PTPN21 PTPRH PTRH1 PUDP PUSL1 PVR PVRIG PWP1 PWWP2B PYM1 QDPR QPRT QTMAN RAB21 RAB3GAP2 RAB3IP RAB43 RAB8B RABEP2 RABL6 RAD1 RAD17 RAD54L2 RAE1 RAET1E RANBP10 RANBP2 RAPGEF2 RARA RARB RASIP1 RASL10A RASL11A RASSF2 RBBP4 RBBP6 RBFOX1 RBL1 RBM15 RBM17 RBM20 RBM23 RBM6 RBM8A RBMS3 RBPJ RCAN2 RDH12 RECK REPS2 RET REXO4 RFT1 RFWD3 RFX5 RFXAP RGL2 RGR RGS4 RGS6 RGSL1 RHBDD1 RHD RHEB RHOB RIBC1 RIC3 RIN3 RIOK3 RIPK4 RIT1 RMND1 RNASEH2B RND2 RNF112 RNF130 RNF141 RNF151 RNF152 RNF157 RNF170 RNF187 RNF212B RNF34 RNH1 ROM1 RPAIN RPL36A RPLP1 RPS19 RPS27L RPS4Y1 RPS6KA1 RPS6KA6 RPS8 RRBP1 RSBN1 RSU1 RTF1 RTKN RTL3 RTN1 RTTN RUNX1T1 RUNX2 RUNX3 RWDD2A RYR2 S100A8 SACK1A SACK1C SAE1 SAMD12 SAMD4A SAMM50 SAP30L SAXO1 SAXO4 SBSN SCAMP1 SCARF2 SCML4 SCN11A SCN2A SCN7A SCN8A SCPEP1 SCUBE1 SDC1 SDCCAG8 SDF2L1 SEC22C SEC23A SEC24D SEC31A SELP SEMA3B SEMA4F SEMA5B SEMA6D SEPTIN4 SETBP1 SETMAR SF3A1 SF3B2 SFMBT1 SFMBT2 SFRP1 SFT2D2 SFXN1 SFXN4 SGSM1 SGTA SH2D4B SH3BGR SH3BP4 SH3GL1 SH3GLB2 SH3YL1 SHANK1 SHC4 SHTN1 SIGIRR SIGLEC6 SIGLEC8 SIN3B SIPA1 SIPA1L3 SIRPB2 SIRT5 SIVA1 SIX1 SKP2 SLAMF1 SLAMF6 SLAMF8 SLC12A9 SLC13A2 SLC15A3 SLC16A11 SLC16A3 SLC17A4 SLC17A5 SLC19A1 SLC1A2 SLC20A1 SLC20A2 SLC22A25 SLC22A7 SLC25A12 SLC25A27 SLC25A29 SLC25A42 SLC27A5 SLC27A6 SLC29A2 SLC30A3 SLC33A2 SLC35B4 SLC35D4 SLC35E1 SLC35F3 SLC35G2 SLC36A1 SLC37A4 SLC39A8 SLC4A8 SLC5A7 SLC5A9 SLC7A1 SLCO3A1 SLCO4A1 SLCO5A1 SLF2 SLITRK3 SLPI SMARCA2 SMARCD3 SMARCE1 SMCR8 SMG5 SMIM43 SMOC2 SMUG1 SMURF2 SNAPC2 SNED1 SNTB2 SNX1 SNX5 SOHLH2 SORBS1 SORBS2 SOWAHC SOX18 SOX6 SOX8 SP140L SP4 SPART SPATA3 SPATA31C2 SPDL1 SPI1 SPIN3 SPINK4 SPN SPON2 SPRING1 SPRR3 SPTBN1 SPTLC2 SPTLC3 SPTSSB SRC SRCAP SRD5A2 SRGAP2 SRGAP3 SRMS SRPK1 SRRM4 SRSF4 SSBP2 SSBP4 SSX2IP SSX3 ST14 ST3GAL4 ST6GALNAC4 ST6GALNAC5 ST7L ST8SIA1 STAC3 STAT5B STEAP3 STEAP4 STK11 STK32A STK35 STK38L STK4 STK40 STRC STX3 STX6 STXBP5L SUFU SUGT1 SULT1C2 SUMO1 SUMO2 SUN3 SUPT20H SV2C SWSAP1 SYCE1L SYDE1 SYK SYNCRIP SYNE3 SYNJ2 SYNPO2 SYNPO2L SYT13 SYTL4 SZT2 TACC2 TACR1 TACSTD2 TADA2A TAF1 TAF1D TAF4 TAF5L TAF6L TAL1 TALDO1 TAPT1 TAS1R1 TAS2R16 TAS2R4 TAS2R41 TAS2R8 TBC1D14 TBC1D16 TBC1D22A TBCD TBR1 TCEAL1 TCF20 TCF3 TCP11L2 TEAD2 TEK TELO2 TERF2 TESC TESK1 TET3 TEX48 TFAP2A TFAP2B TFPT TGDS TGFA TGFB1 THADA THAP4 THAP5 THAP6 THBS1 THNSL2 THPO THRAP3 THRB THSD4 TIAL1 TIGD5 TIMM13 TINAG TIRAP TJP2 TLCD5 TLR1 TLR3 TLX2 TM2D1 TMBIM4 TMCC1 TMCO4 TMED3 TMED4 TMEM102 TMEM106A TMEM107 TMEM132B TMEM143 TMEM151A TMEM161A TMEM165 TMEM171 TMEM200C TMEM213 TMEM218 TMEM219 TMEM229B TMEM238 TMEM255A TMEM37 TMEM43 TMEM45B TMEM59 TMEM63A TMEM8B TMEM97 TMOD1 TMOD3 TMPRSS13 TNFRSF10B TNFRSF10D TNFRSF4 TNFSF8 TNIP1 TNK2 TNNT3 TNPO2 TNPO3 TNR TONSL TOP1MT TOR1AIP2 TP53BP1 TP53I13 TP53INP1 TP53TG5 TP63 TPBGL TPD52L2 TPM1 TPM4 TRABD TRAF3IP3 TRAK1 TRAPPC6B TRAPPC9 TRHDE TRHR TRIM14 TRIM29 TRIM32 TRIM36 TRIM4 TRIM50 TRIM56 TRIM8 TRIML2 TRIT1 TRMT1 TRMT10C TRNT1 TRPM3 TRUB1 TSC22D4 TSEN54 TSGA10 TSHZ3 TSPAN1 TSPAN32 TSPAN5 TSPAN7 TSPEAR TSSK6 TTC19 TTC39B TTC7A TTLL10 TTLL11 TTLL5 TUBA8 TUBD1 TUBGCP4 TUG1 TWF1 TWF2 TWNK TYMP TYSND1 UBA2 UBA5 UBA6 UBALD2 UBAP1L UBASH3A UBASH3B UBE2B UBE2D4 UBE2F UBE3A UBE4B UBIAD1 UBQLN3 UBTF UBXN4 UCHL1 UCHL5 UCK1 UCKL1 UEVLD UGT1A8 UGT2B28 UHRF1 UIMC1 UMPS UNC5B UNC5D UPB1 UPF1 UPK1B URB2 URM1 USH1C USP13 USP4 USP42 USP45 USP47 USP9X USP9Y UTY VAPA VASH2 VAV2 VCAN VCX2 VDAC3 VIRMA VN1R5 VPS36 VPS37B VPS53 VSNL1 VWA1 WDFY3 WDFY4 WDPCP WDR20 WDR27 WDR3 WDR33 WDR4 WDR59 WDR72 WDR73 WDR90 WDR97 WFDC12 WFDC9 WHR1 WHRN WIPF1 WIPI2 WIZ WNK1 WNK2 WNT6 WRAP53 WSCD2 WWTR1 XCR1 XPOT XYLB YBX1 YBX3 YIF1B YIPF2 YME1L1 YTHDF2 ZBTB17 ZBTB32 ZBTB33 ZBTB45 ZBTB7A ZC3H13 ZC4H2 ZCCHC14 ZCCHC24 ZCCHC3 ZDHHC1 ZDHHC17 ZDHHC22 ZDHHC24 ZFP28 ZFP36L1 ZFP36L2 ZFP41 ZFP64 ZFTRAF1 ZFX ZFY ZIC1 ZIC3 ZIC4 ZIK1 ZKSCAN3 ZKSCAN8 ZMAT5 ZMYM2 ZMYM3 ZMYND10 ZNF10 ZNF114 ZNF169 ZNF195 ZNF2 ZNF211 ZNF22 ZNF229 ZNF234 ZNF236 ZNF25 ZNF263 ZNF268 ZNF28 ZNF302 ZNF333 ZNF343 ZNF346 ZNF362 ZNF37A ZNF394 ZNF396 ZNF397 ZNF398 ZNF407 ZNF416 ZNF418 ZNF419 ZNF443 ZNF445 ZNF496 ZNF507 ZNF512 ZNF521 ZNF528 ZNF543 ZNF550 ZNF555 ZNF556 ZNF562 ZNF598 ZNF619 ZNF638 ZNF655 ZNF664 ZNF668 ZNF688 ZNF697 ZNF703 ZNF709 ZNF764 ZNF771 ZNF775 ZNF778 ZNF787 ZNF789 ZNF8 ZNF816 ZNF823 ZNF843 ZNF865 ZNFX1 ZNHIT2 ZPBP ZSCAN20 ZSCAN30 ZSCAN32 ZSCAN9
Column: aging-16-205609-s008.xlsx-Sheet1-Unnamed_1

Paper: PMC10968712 (part 1 of 2)
